Paper: PMC12480308
Source: Rummagene, which extracts columns of genes from supplementary tables. Genes are given as human symbols even where the study used another organism, and not in the table's order.

Column: 262_2025_4177_MOESM6_ESM.xlsx-Supplementary_Table_10-Supplementary_Table_10_Over_and_under_expressed_genes_in_the_TRDV1_and_TRDV3_associated_gamma_delta_T_cells_in_endometrial_cancer
Genes (2044): LUM, LCK, COA5, AR, SPTSSA, SH3YL1, ATOX1, TC2N, SMIM22, AIG1, ARL4D, SNX29, ITPKC, HSBP1L1, NBEA, CD151, NAA20, CC2D2A, GPC6, CDV3, OXNAD1, P4HTM, ADGRL2, PRDX1, NHSL1, ESR1, TMEM219, NIPSNAP2, ESRRG, RTL8C, DNPH1, PDE4B, CRTAP, MDFIC, CETN2, COX7A1, RASA2, APOBEC3C, NHERF2, ENSA, SBF2, HOXA10, PPM1H, DNAI4, CAPZA1, GNGT1, PRKCQ, PREX2, FLNB, ZNF532, RAB31, EDIL3, PPP3CC, SCML4, ID4, ROPN1L, PCBD1, SLAMF1, BEX4, BSCL2, HES6, CTNNA2, CRISPLD2, SERPINF1, ACTR2, FIS1, QTGAL, TNS3, GPR65, CST7, OTULIN, BBC3, CXADR, CCDC170, ERH, MAML3, SLC40A1, COL18A1, PRKCB, TNFRSF1B, MOB3B, ASAH1, PKIG, SEM1, NCK1, TCF4, SCCPDH, NEDD4L, LTBP4, MACROD2, EBF1, CAVIN1, SOS1, PSMG2, PSMB5, TNFAIP3, STN1, CNOT6L, OSBPL10, MATK, GPX4, KCNQ5, LY9, ATP2A3, CALD1, TBC1D10C, OMG, BCAM, TNS1, FAM162A, TNK2, RND3, RGL3, DENND4A, LYST, SH3D19, FKBP11, CDK2AP1, FGFR1, RCN2, CDC42BPB, SPINT2, HMG20B, GSN, AHCYL1, CDHR3, SEMA5A, SERPING1, SEMA4D, FKBP1A, SH3RF3, SPAG1, PRDX2, EHBP1, TLN1, GAS6, MGP, PRF1, RAC2, APLP2, USP15, MLEC, IER2, PLA2G12A, BAG3, LRRC8C, CCN1, RAB27A, IGF1, GATA2, RAPH1, PTTG1, TRAPPC2L, ELMO1, DYNC1I2, PEX2, VGLL4, NEK7, PDCL3, HCLS1, CAMK4, FGD4, MTFP1, ITGA1, CDK17, SIPA1L1, OCEL1, SOD3, LGALS1, FBXL7, UHRF2, YBX3, EDARADD, CD74, SLC12A7, ARHGAP24, P2RY8, TSPAN9, MYO6, IFI6, LAG3, NFKBIA, GINM1, PTMS, IQGAP1, CLIC4, CASK, BBOF1, COL6A3, IFT27, ALDH7A1, ZMIZ1, SIL1, APBB1IP, IKZF2, PTPRM, RAB32, RAB5B, RBPJ, TCEAL9, TPM3, COL5A1, CCNB1IP1, PAX8, ETF1, LDLRAD4, ADAMTS9, CBR1, ARK2N, TSHZ3, CREM, VWA1, GRHPR, CD8A, ARMC10, OSMR, ARL3, RIN2, MDK, TMEM59, GBP5, SLA, FAM177A1, SWAP70, DDAH1, CXCL2, C1R, ARPC1A, DOCK4, SFMBT2, ACAT1, PLOD2, EMP2, SOCS3, RASA1, RUNX1T1, NHSL3, CALM1, HOPX, CYSTM1, ZFYVE28, LDHB, CIRBP, ARL6IP4, SASH3, IVNS1ABP, DNM3, MRPS24, SIRAL2, TFPI, ACTA2, CSNK1E, HECA, ARHGAP32, NUPR1, CSTPP1, CAP1, UGCG, PPCS, ARF5, HAVCR2, ARID4B, RALGAPA1, ITGAE, C1QBP, PACRG, HSPB1, IFTAP, ZFHX3, ADGRE5, PTGR1, MAFB, PRDX6, SAMSN1, PYHIN1, UBE2R2, MAFG, ANXA4, PHLDA2, LXN, AAK1, MGST2, WIPF1, PRRX1, NID1, NDUFB7, SEMA3C, MTX1, TSEN54, EPS15, KMT2A, NPIPB13, SLC44A4, PLK2, GPR174, DAD1, EGR1, CEP126, RUVBL2, PHLDB1, OSTC, FERMT3, HES1, RIPK2, BIRC3, LAPTM4B, PPP2R2B, MLF1, GEM, SQSTM1, TMEM205, DYNLT2B, AK1, GALNT11, MAGI2, RHOH, GLIS3, AASS, PFN1, BTN3A2, STK10, SRP9, F11R, ZHX2, CD3E, RNF150, CCSER1, SLC16A7, CADPS2, CEP112, FCER1G, NIBAN2, PGK1, NACA, METRNL, CDK4, CHMP3, IFT81, WAS, TSPAN1, MTX2, MECOM, MBP, EEF2, BFAR, BTD, RAD23B, GNLY, LPIN1, MBOAT1, MAPRE2, ORAI1, TYROBP, SLAMF7, PTGER4, GIMAP1, AFDN, GPBP1, SGIP1, SPATA6, TBC1D4, HDAC9, SH3PXD2B, MYH9, SWI5, NPAS3, KLRC4, FAM114A1, LTBR, OAF, SYAP1, LRP6, PHACTR1, ATP8B1, IL21R, MORN2, CTSH, BGN, WDR13, GZMB, RNF166, ROCK2, APMAP, ROCK1, MCTP1, HLA-A, SLC38A1, XCL1, RRAD, CD44, EVL, ATXN7, N4BP1, SULF2, FAF1, CAV1, SLC8A1, ZNF516, CEMIP2, JPT2, IGFBP2, GBE1, FASLG, SPMIP6, CAMSAP2, SGMS1, DTHD1, CNDP2, TAF15, METRN, GNAI3, CD53, FTH1, SEPTIN6, ZFP36, TAX1BP3, NDUFA8, PIK3AP1, SLIT2, ADH5, PTTG1IP, EEF1G, CAVIN3, HERPUD2, CUEDC1, LAMA2, RAP1A, TUBA4A, INPP5D, EBPL, BUB3, PRKD1, KLRD1, CD24, EPN2, DUSP5, OPHN1, MYH10, AP2M1, ARB2A, DOCK1, CCL2, PLD3, ZNF580, PTPRF, FMNL1, BUD23, CANX, PGLS, HERC1, MACROH2A1, NCKAP1, CPED1, GNPTAB, NFATC2, LCP1, RAPGEF6, SP100, ZAP70, EMILIN2, STX18, LRRC23, PAWR, FTL, IL6ST, ZBTB1, SLA2, CLIC1, PTPN22, CUX1, SOCS2, YWHAZ, CD83, GZMA, SUN1, SUN2, SELENOH, FNIP2, SLFN5, KRT7, EGLN3, ENAH, CIMAP1B, PDE10A, DNAJB6, IKZF3, BMPR1B, MEIS2, STIM1, DUSP4, PPIL6, MTMR12, CHD1, ELK3, PTPN14, AKR7A2, LIFR, HLA-F, EFEMP2, SMIM20, CACNA1C, PIK3R1, ELF2, ABLIM1, FAIM, GSTP1, EPS8, CDC42BPA, SAP18, BORCS5, CLOCK, TIMM8B, COL12A1, JUN, HLA-DPB1, PPP1R15A, BNIP3L, PTPRJ, ARHGDIB, RBIS, RBPMS, LIMCH1, STK26, CD2, NRIP1, STXBP4, PBX4, TIMP1, AKT3, EID1, CDC42SE2, MSN, DENND1C, MMP2, SDC2, BAX, GNB4, XBP1, KLRK1, PTPMT1, GNA11, IFT172, CADM1, NGRN, KIF27, PPP1R14A, PPP2R5C, SPARCL1, LYAR, KRT8, FOS, ESD, TLE1, EVI2B, BDP1, SPRY1, CREB5, PLXNB2, TMED2, APBB2, CTSF, CPNE3, SORBS2, ATF3, MEIS1, NIBAN1, KLF3, CKLF, JUP, SLIT3, TNFAIP8, DIXDC1, EEA1, CENPK, SMARCA1, ANKRD26, TNIP3, LAMA4, DYNLL1, CD99, ITGA6, HLA-C, PDZRN3, TCEA2, RAI14, NQO1, PDGFRB, ASAP2, TSGA10, DENND5B, DDX24, MCUB, PPP1R18, WWC2, CCDC88C, ACSF3, PTPN7, WDR41, IGFBP4, GATA3, MRPL42, CPNE1, SCP2, ID3, KLF6, ITGB8, H2AZ2, B2M, RASSF8, LAP3, UBTD2, BCL2, COX7A2L, IFI30, EFNA1, SDCCAG8, ISG20, KCND2, EMP1, SPA17, BACH2, TGFB1I1, NEO1, PTPRS, LAMP2, EBNA1BP2, RSBN1, SMURF2, CAMK2N1, HTRA1, FUT8, COX5B, EHF, SF1, OGT, S100A11, PRXL2A, ARPC2, HLA-E, DHRS7, GLS, ZC3H12D, PGR, MOK, TSPAN3, GALNT2, MCAM, TRIM2, BIN2, MCL1, DLG5, RASAL2, ITM2B, CD59, ADAM9, JARID2, EFHD1, S100A4, GZMM, CRYBG1, PRSS23, SOD2, DDR2, HOXB7, TUBB3, GIPC1, TGM2, COL6A2, PNRC1, DNAH12, PBXIP1, SRGN, SNAP29, FLT3LG, UACA, TEX9, DDX3X, ZNF503, YWHAE, MPDZ, NCOR2, BCL11B, P2RY10, MTREX, MICOS10, FSTL1, MRPL1, MARCKS, CEP85L, SH3BGRL3, PSMC3, HLA-DPA1, GNG10, CCDC34, ADAMTS17, COL1A2, TBC1D8, CYTH1, FNDC3B, LIME1, CNKSR3, RERE, DTWD1, SLC25A37, ATP2B4, TBC1D9, CYB5R1, ARHGAP39, CCT7, SMARCA5, DAPK1, PAXX, RNPEPL1, ANXA5, ZNHIT1, COA3, PPIL3, MZB1, SH3PXD2A, ULK4, ATXN1, RAB34, CCNC, FHIP2A, MPRIP, SOX17, CLMN, NLRC3, KLF10, YPEL5, NDUFS4, FERMT2, IGF1R, ALKBH7, DDOST, PALD1, RNF130, NAP1L4, ZEB2, CALCRL, CDC50A, DUSP2, ATP6AP2, CYP2R1, ARL1, MRPL43, RACK1, EMP3, AOAH, SEMA4A, HLA-DRA, ADIRF, HYAL2, TSPYL2, KCNAB2, LIMD2, NAA50, FMNL2, GRAP2, G3BP2, APBA2, FMN1, ECI1, PPIL4, SACM1L, TUBB6, USP34, COL1A1, PPM1L, AXL, RUVBL1, RBFOX2, SH3RF1, CDH11, RBP1, GPNMB, CDK9, LCMT1, SELENBP1, TCIM, OCIAD1, RASSF5, ST13, PCDH7, ZFP91, SAT1, CCDC146, ERGIC3, CDH1, NME4, GRK3, CORO1A, PALM2AKAP2, DRAP1, TPM1, FYB1, ARHGAP15, ARHGEF11, HMGB2, FAM13A, DACH1, SMAP2, CFAP90, IGFBP7, SGMS2, DOCK10, CYBA, CTTN, RAC1, BEX3, TJP2, PIGP, LIMA1, OXR1, TPD52L1, TUFM, DIP2C, RAPGEF1, EVI5, ZBED11, LCP2, CLDN3, ATP1B3, VPS37B, WDR33, PIGR, PSD3, ZBED4, ATP6V0A1, CTSB, ICAM3, ADGRA3, RNF139, BBS9, EXT1, IGFBP5, PIP5K1B, TMEM263, IGFBP3, ARHGAP30, RNF38, NFIX, TNFRSF12A, RAMP1, DBNDD2, GPR18, C18orf32, NUP98, STK33, SMS, UQCRB, SURF4, GJA1, PHLDA3, COMMD3, FYN, PLPP2, LRBA, AKNA, PRKG1, TUBA1C, RUNX3, RNF125, PALMD, SLFN11, LPCAT2, GIMAP7, GMFG, TMED10, PTK7, IL2RG, RDX, PTPN4, SLC4A7, RAB13, PPP1CA, BMPR1A, ALOX5AP, GUCY1A2, OASL, DHRS7B, TENT5A, GASK1B, TIMM13, ARHGAP29, CXCR4, KMT2E, MCC, CXCR3, SERTAD1, LAMA3, IQCK, CIBAR1, COBL, BATF, DPYD, ABHD17A, PLEKHA5, PDE3A, EPCAM, PRDX4, CYTIP, PARP8, NME1, LARGE1, LHFPL2, CALML4, BTF3L4, PARVA, FKBP10, FXYD3, HOXB2, KIR2DL4, CREG1, CPQ, EPHX1, TANK, XCL2, ATP8B4, HEXB, CD48, DSP, RNH1, WFDC2, CCL4, SSBP3, CBY1, TUSC3, JAG1, CTNNA1, IPCEF1, GTF2H5, SOX5, ANKUB1, TNFRSF10B, SLC9D1, IFT88, ARF4, RAB25, TBX3, CTBP2, STXBP6, ATP5PO, TP53I3, USP36, PDE3B, IDH3G, SPON2, PCOLCE, TRIO, DYNC2I2, CDKN1C, SEC31A, ARHGEF12, MAP3K20, ID1, ESAM, CALU, COA6, MYO10, COPA, TBC1D12, GOLGB1, KLRG1, CAV2, TPM2, MYL12A, KIRREL1, CHMP5, TCF7L2, TWF1, CCDC88A, CFAP210, PLCL2, SASH1, PTPRC, MMP14, PPFIBP1, SMARCA2, SOCS1, PAPSS1, SEPTIN10, TNF, PALLD, ACAP1, CHST11, NEK11, PDCD4, PCSK5, HAX1, ACBD5, CTSW, DYNC2LI1, CRACR2A, VCL, COMT, TRAPPC3, BNIP3, BICC1, ANKRD44, HRH1, LPXN, OSBPL3, ALDH1A2, IFNG, CD96, SIK3, EHD1, RNGTT, LHFPL6, RTN4, CLEC2B, COPB2, LAPTM4A, PLXDC2, KANSL1, DNAL1, TSC22D1, SP140L, PLP2, GOLM1, RRBP1, ARL4C, LAMB1, NLRP1, KLRC2, TBX21, RGL4, CEBPD, CAPSL, MYL6B, ZCCHC14, GGA3, SRRM1, PAMR1, PTPN12, BRI3, VAV3, EEF1A1, SDK1, GNS, SAMD3, UGDH, DDRGK1, CD302, TIMP2, RESF1, GSTM3, KAZN, HNMT, MFGE8, MYL9, PKHD1L1, PHF12, DPY30, SUPT3H, ASRGL1, KANSL2, DNAJC10, H1-3, NDFIP2, OSBPL1A, TUBA1A, LRP1, MUC1, ANTXR1, MECP2, RALA, ZNF331, GPR171, KANK2, BAZ2B, RSPH1, OAZ2, FN1, NECTIN2, CCSER2, DMKN, STK3, TUBA1B, ADGRG5, PNKD, CFAP36, TANC1, GUK1, PSMA1, PDCD6, YIPF4, MAL2, SMIM26, DLX5, SLPI, TSPAN4, WWTR1, CHD2, PLIN3, ROR1, GGCT, SELENOP, QPRT, CD69, RAMP2, TMEM131L, RHOB, CWC15, MRPL28, CCND1, CCL5, GNAI1, PARD6G, ANKRD28, GADD45A, NAV1, ARMC9, CAMTA1, LSP1, APCDD1, VASN, ZNF704, FBLIM1, SYNPO2, RRP1B, DYNC2I1, SMARCA4, ARMC3, SMIM19, UBE2E1, SARAF, MARCKSL1, ITSN1, CHID1, TMBIM4, TRIP6, KLF12, TRAF3IP3, RNF152, PEAK1, ALDH2, H1-0, CTSZ, DOK2, TAB2, DISC1, TMCC1, ETS2, CSPP1, CLIC5, ERCC6L2, LDLRAD3, CYC1, TMEM9, TFF3, NHP2, KCNA3, CNTN4, IL10RA, DSTN, KIF13A, COL3A1, LOXL2, INAFM1, CD3G, HDAC2, GRAMD1B, NOTCH3, RNF4, QTMAN, ERBB4, ARL6IP5, TTC28, PPM1B, RGS1, BAD, LRMDA, LAT, DIO2, TBC1D16, KRT18, PLPP5, ZFP36L2, GLIPR1, ST3GAL5, ROBO1, GPSM3, APOBEC3G, LAMB2, TXNL1, FLYWCH2, TIGIT, ATP1B1, MEF2C, CD200R1, DNAH5, CFAP96, GNAS, ITGAV, SRGAP1, ATP6V0C, KIF21A, FNBP1L, NFIA, NALF1, TACSTD2, MYO1C, GULP1, RASGEF1B, WLS, NCKAP1L, MAGI3, PPIB, MTUS1, CPLANE1, DDX5, PSME1, DOCK8, YWHAQ, UQCRH, AKR1A1, SERTAD3, AGR2, RNASE1, DNAAF11, SNRNP200, NCOR1, PHC3, SLFN12L, SMARCB1, FCGRT, PHF20, SF3B2, PARD3, MMP24OS, HES4, BMAL1, STAT5A, PELI2, UBE2E2, CRTAM, ISLR, LGALS3, DCDC2, DMTF1, PARD3B, CYB561, MVB12B, GSPT1, COX19, GNG12, TINAGL1, SEC61B, COL15A1, IFNGR2, CSRP2, CYB5R3, COPRS, PPP1R21, PSAP, CD58, TRAK2, TAMALIN, KLRC3, ATP8A1, DHX36, SCAF11, PPP1CB, AKAP5, HSDL2, MYDGF, CD84, GDF15, C1S, UPF3A, AOPEP, IFT54, FBN1, ARHGAP26, SLF1, EMB, NAALADL2, MMP11, URI1, BTG1, EGFR, CARD11, STAT4, SERPINB9, CHFR, CYB5A, LGALS3BP, SPIN1, GRK5, L3MBTL4, PDIA6, TMEM179B, ABCC1, PEBP1, CFI, TM4SF1, POLR2K, CDK14, PKD2, HSP90B1, REXO2, KALRN, DCN, HMGN4, WNK1, ATP10A, ARHGEF1, MSRB3, FADS3, TDRP, CIMAP3, PTPRK, STAT5B, GTF2IRD1, PHC2, DUSP16, NKG7, NRARP, MAP7, ATP5MJ, RBM47, NUMB, ATN1, NDUFB5, FOXJ1, SMCHD1, ID2, ZNF107, TRAPPC8, CPM, ARHGAP42, TAF3, CTIF, TM9SF1, ZSWIM7, SORT1, TXNDC5, MRTFB, ASXL2, INSR, CDKN1A, CD70, RARRES2, GALM, NR4A2, DRC8, ITGB1, TMSB4X, RASD1, MIF, ADM, GNAQ, TMEM232, ETS1, TNFRSF9, CELF2, DAB2, RHOU, LGR4, TOX, NR2F6, ZNF831, UBAC1, ZNF683, GREB1, MYO1B, PIP4K2A, FHL2, PON2, PGRMC1, MYBL1, PPP1R9A, ICA1, TRAT1, TACC2, SVIL, TALDO1, ALDH1A1, IFT43, MRPL27, PVRIG, NPC2, FRY, WASL, CYFIP1, YAP1, PPP1R16B, ADAM17, PEMT, GABARAP, FOXO3, MID1, ZNF276, GPX1, DENND5A, PDE5A, DNTTIP2, CD52, MBNL1, BTBD3, DRAM2, SH2D1A, PIERCE1, MNS1, PIK3IP1, RLF, CFAP43, FNBP1, GLCCI1, ELOB, STK4, ATP10D, CDKN1B, SKP1, IFT38, MAP4K3, PLAT, USP54, DNAJC15, SLC25A4, RABGAP1L, CLEC11A, TMTC1, PSMB6, CDYL2, SERPINB6, PODXL, RFX2, CNOT2, CTTNBP2NL, NUCLEOLIN, ABCA1, YIPF3, CCDC80, CAMK2D, ZNF706, DLST, OGA, LRP11, COL5A2, COL14A1, CPNE7, AHI1, SH2D2A, BZW1, EYA2, RANBP17, CAB39, CCT5, QKI, ARHGAP25, LDB2, GCSH, CST3, ESYT2, C3, CHD9NB, IL7R, LAPTM5, CISD1, LIMS1, MYO1E, IL2RB, GRK2, ZC2HC1A, TENT5C, ATF7IP, NREP, GNG11, PLCH1, MYO1F, NFYC, THY1, UFM1, STK17B, SPEF2, SEC11C, GRAMD2B, PMM1, CTNNB1, ACYP1, ITGA4, CAPS, RABGAP1, RNF213, CDC42EP4, SRSF7, PCBP1, ARHGAP5, USP47, DCBLD2, TRAF1, SPART, GTF2B, EPC1, HOMER2, CMIP, CD6, GIMAP4, LMNB1, TBC1D31, ARPC1B, CD63, PLAAT4, EIF3L, SESTD1, BAIAP2, PRDX3, NELL2, NDUFV3, CD27, FGFR1OP2, INPP4B, TBC1D20, CCN2, BOD1, CD226, NDN, ELF3, PCNX2, OCLN, PDGFC, CLIC3, NDUFB6, LMNA, CITED4, RGCC, TMSB10, SRRT, CLU, EVA1B, PPP2CB, SIDT1, PTK2B, PRKX, SLC25A36, AGTPBP1, IFT20, CIMIP1, PLEKHA2, USP32, ATP6AP1, GAB1, EBAG9, TJP1, IER5L, GJC1, ACTN1, PRDX5, HDLBP, RGS5, DAPK2, ANXA2, TSC22D2, STARD13, SLC44A1, EPB41L2, PLS3, PPM1K, STK17A, PLPP3, ADI1, SFRP4, SRD5A3, ABCB1, PDZD2, KLHDC4, NR3C1, PPA2, PLCG2, AKAP12, REL, PLTP, TPST1, SKAP1, GFOD1, CRIP2, PIK3C2A, DOCK2, FBXO34, CNN3, PTPRG, RSPH3, NNMT, THEMIS, ABL2, UGT2B7, MRPS26, NCKAP5, AKAP19, EZR, MARK1, RRAS, DYNC1LI2, TCEAL3, PBX1, TIMP3, WDFY3, DPCD, MYLK, LAX1, UBE2S, PREX1, NDUFB9, PKP2, ATP11B, DENND2B, PEX13, PDE4A, ECM1, PPP6R2, ABCD3, FBLN1, TUT7, AMZ2, RHPN2, ITGAL, MGAT4A, SOX6, AEBP1, SYTL3, CEP70, HCST, SERPINA1, FAM174A, TRPC4AP, PRMT9, IRF4, ARHGAP9, PTGDS, TSC22D3, PDGFA, CCDC30, RAP1B, DST, TEAD1, MARS1, WWC1, AGR3, KIF9, CFAP276, SIRT7, PLCB4, SLC2A3, SPARC, BASP1, IFT74, MCM6, UGGT2, ATP5F1A, ATRAID, MPZL3, FOSB, PPIC, CXCL13, PDK4, LONRF1, COL4A1, IKZF1, SEPTIN7, CCND3, HSPA2, RGS16, FAT1, ELF1, NFIC, FAM229B, STARD10, RHOBTB3, ATP5IF1, SPN, IFITM3, KANK1, CD7, RGS6, SPAG7, SIPA1L2, SLC39A14, AGAP1, CAMLG, VPS35, NDRG2, MPPED2, TGOLN2, CTNNAL1, CLDN4, SOX4, RAB8B, ATP5F1E, DLGAP4, EEIG2, LTB, PTK2, AKAP13, TTC19, MSX1, SLC25A26, KHDRBS3, BDH2, CEACAM21, PPP2R5A, ICOS, ZNRF3, LGMN, TRIM22, GRHL2, RBMS2, GPAA1, LTBP1, SUB1, AP2S1, RHEX, EDNRA, FLT1, HNRNPDL, IRAG2, DNAJC8, C11orf96, SERPINH1, CFLAR, RANBP2, MGST3, TMEM181, MSRB2, RAB7A, SPRED1, OSTF1, PCNX1, RASGRP1, SCOC, ARF6, JAK1, SLAMF6, PERP, UTS2, TBCD, SELPLG, BLVRB, GADD45G, COL6A1, COBLL1, MXRA8, PLCXD2, ATG2A, ATP6V0B, PRKACB, FARP1, EPB41, IL13RA1, MAGI1, VCAM1, NDUFB1, AFF3, TCF7L1, ERI3, CTSL, RBMS3, GPRIN3, MCFD2, HGD, CDC14A, MAP1LC3A, AGPAT2, NDUFC1, EPB41L4A, NANS, CASP8, AHCY, COL4A2, RBM39, TAGLN, RASAL3, PKP4, PTCH1, GNG2, RGS19, SCGB2A1, TM7SF3, FBXW7, TCTN1, TKT, SP140, FCHO2, NDUFAF7, GIMAP2, ZBTB10, KDELR1, DLC1, KRT19, NME2, CD37, TSPAN6, SMAD1, KIF26B, CNOT9, MYOF, ENG, MCTP2, SAMD4A, SLC16A1, ITM2A, COL21A1, TG, EMX2, ENOSF1, SSPN, CD8B, ARSD, C5AR1, MS4A8, ST3GAL1, GTPBP1, BIRC6, NFIB, CMC2, TMC5, IL32, S100A16, CORO7, APOE, SGCB, GGA2, TESPA1, ZBTB16, TTC3, ZNF654, NIN, KLF5, IFT22, PDIA4, CAPG, HLA-B, DUSP14, HNRNPLL, SLC24A3, TMEM98, G0S2, CLN5, SH3KBP1, THSD4, DNALI1, CBLB, FHIT, HSBP1, CFL1, PRKCH, CLDN7, KLRC1, MAP1B, EFHC1, NCKAP5L, MSL2, FGF13, FOXN3, SRSF11, CYLD, CAPZA2, RNASE4, EFNB2, ARHGAP21, CLEC2D, BTN3A1, PDE7A, MITF, BICD1, SPRY3, RAP2A, TXN, RTL8A, ATG4B, SNED1, TPPP3, TRAPPC5, MAPK10, H3-3A, MRPL18, NDUFAF2, PSMB7, ITGB5, THBS1, GYPC, LEPROT, ITK, PEA15, PTPN13, ICAM1, CLTA, SCPEP1, PSMB9, SERINC2, DIAPH1, TATDN1, PDLIM4, SHTN1, CCL4L2, APP, ARAP2, ZBTB46, SAV1, SSBP2, VCAN, CKAP4, KIAA0040, JDP2, PXDN, TNFRSF10D, KLHL29, RIMKLB, CKB, PDLIM1, MMD, IFI27, SYNRG, KDM4C, ARHGEF3, TGFBR2, KLF4, PDCD10, ABTB2, NRP1, BEND7, ROR2, DBF4, MGLL, CYFIP2, SLC7A5, PITPNC1, PCED1B, MRPL14, THSD7A, TUBB4B, GRN, NUP210, FANK1, PTOV1, HSD17B12, PIK3R5, CTNND1, TCEAL4, NXN, BCL2L1, CCND2, COTL1, HIPK2, RFX7, SCARB2, TERF2IP, NLRC5, TRIB1, ENDOG, CXCR6, RGS2, PDE4D, CTSK, PPP1R2, AK2, PAG1, KIAA1217, SRSF2, RNF19A, USP6NL, IQGAP2, PRICKLE2, TMED9, PCM1, CD81, SMIM14, EVI2A, ANKMY1, SYTL2, CNTLN, SELENOM, KAT6A, ZMYM4, SPATS2, HSPG2, TMEM14C, TAGAP, ATG16L1, GLMN, CD9, SHANK2, KANSL1L, NEK10, PLCE1, GABARAPL1, EIF2S3, GZMH, DIAPH2, ITGB2, LYPLA1, IL1R1, RIN3, FAM135A, RFTN1, RALGDS, CCL3, S100A13, RHOF, WNT2B, TGFBI, VAV1, CD3D, IDS, CYRIB, JAML, SSR3, GET1, NPDC1, CNBP, LEPROTL1, BICDL1, DDAH2, PMP22, CARNMT1, GZMK, CCNH, LAMC1, LAMP1, CTDSPL, CLNK, SQLE, CACHD1, ZFYVE21, CRLF3, CD247, RCN1, BACE2, NOP58, ST8SIA4, EML4, IER3, DPH3, SELENOW, GPHN, UNC50, ATP5PD, PPM1G, TSHZ2, ACADVL, ADAMTS1, NR2F2

Column: 262_2025_4177_MOESM6_ESM.xlsx-Supplementary_Table_11-Supplementary_Table_11_Over_and_under_expressed_genes_in_the_TRDV2_associated_gamma_delta_T_cells_in_endometrial_cancer
Genes (1211): ISG20, RANBP1, PRRC2C, INPP4B, AAMDC, JAK1, VWA1, PDCD4, PIK3CG, TENT5C, ZNF331, YBX3, TSHZ2, SMS, FMNL2, P2RY10, RASA1, IFNAR2, KRT19, SRSF7, MKNK2, KLF5, ST3GAL1, CSRP2, COL6A3, PALMD, C11orf96, NDUFB2, MRPL13, MTUS1, TPM1, GJA1, MTCH2, CTSZ, CXCL3, PRKAR1A, PTRHD1, RAB34, ATL2, BOLA3, GNA11, CREB3, ADISSP, SLC7A5, PAXX, LAPTM5, ABHD16A, APCDD1, BCL11B, GNLY, SPRED1, PRF1, NXN, EDIL3, CSRP1, LRRC58, SPATA6, SELENOP, PRDX1, APLP2, DAPK1, SERPINF1, MID1, GUCY1A2, CD59, MAP7D1, PARD3, PHACTR2, BBC3, TMED10, DDX5, NRIP1, GRHL2, NRP1, NPAS3, GIMAP5, GNB4, MGP, MAML3, LTBR, QKI, TMEM208, PRKACB, ISCA2, COL4A1, PGR, PTGR1, IKZF1, PPP2CA, CARD11, NR2F2, FHL2, LAPTM4A, PINK1, PITPNA, CD44, ATP8A1, JPT2, CDC42BPB, SIT1, FASLG, NTN1, PACS1, KDM5B, TNFRSF1B, CORO1A, SMIM19, PLCB4, CD53, FBXL7, TCIM, RAB13, LMNB1, TSEN54, C1S, SCPEP1, RESF1, CACHD1, ATP1B3, RNF149, PKIG, PIERCE1, UGDH, TTC28, RNF115, GPX1, USP36, DNAJC15, SH3KBP1, BTF3L4, TUSC3, FBXL15, ID2, BACE2, CD9, CDKN1B, PYHIN1, PPM1H, SUMO1, CUEDC1, EMP2, SLC25A20, MYO10, ITM2A, PMP22, CST7, SPA17, BEX3, MFGE8, SLFN12L, MRPL52, GNGT1, MARCKSL1, PCBD1, FAM204A, CCL5, PIGC, GAB1, PERP, SOX17, C9orf78, CAVIN1, MBD4, CAT, GTF2A2, NNMT, ARF6, DOCK8, KLF12, H2AZ2, ARHGAP32, OCEL1, LCK, UPF2, EYA2, SELENOM, ALDH1A1, CLDN7, LGR4, LRP1, ATP5IF1, TPM4, EMB, IFI27, ITGAV, SHANK2, INPP5D, ELF3, RICTOR, CDK2AP1, GTF2H5, MEF2C, PRICKLE2, S100A13, PIM3, EPHX1, PLOD2, PPP1R12A, HCLS1, PHLDA2, ASTL, TRAT1, ALDH2, REXO2, EML4, FAM177A1, SHTN1, DOCK1, RAC1, RAP1A, SP3, MYLK, EVI2B, TAGLN, CHKA, ANKRD44, APOL6, P4HA2, SLC7A1, TNRC6A, MYL9, CCL4L2, COL4A2, RBM47, MOB3B, UGT2B7, COPS5, GGCT, ID3, SLAMF6, GPR171, AFF3, PRDX3, KIF9, CXCR3, LCP2, DDX6, NID1, JDP2, CNKSR3, TUSC2, MSRA, SCGB2A1, PDLIM1, TCEAL9, PTPRC, CUTA, CALML4, DOCK4, CDS1, TM2D2, SLC37A1, ARHGAP42, PTPN14, DNAL1, CXCR6, ARHGAP30, RUNX3, FCMR, TNFAIP8, ENG, RBMS3, IFI16, PIK3R1, TMEM131L, PRMT9, CXXC5, PTTG1IP, EIF1B, SPECC1, RNF19A, EPB41L2, SLFN5, PRDX5, BIN2, TINAGL1, AR, GALNT18, GPR174, PHAX, SH3YL1, ADGRE5, CD81, FBLIM1, PITPNC1, KCNK1, BACH1, TXNIP, RAD21, CD8A, MRPL40, HYCC2, TC2N, YBX1, SDC4, CTBP2, TSC22D3, DIP2C, COL6A1, TUBB6, DAB2, CDC42BPA, C1R, FTH1, TSTD1, DR1, MORF4L1, DST, CIMAP3, STK3, APOBEC3G, SPINT1, RMND5A, NDUFB9, DIPK1A, SCGB1D4, GPRIN3, SCML4, RBP1, FTL, MNS1, PALM2AKAP2, SEPTIN10, LTB, CEP85L, CCSER1, RAD54L2, TPST1, ZCCHC8, CD63, DHRS7B, ASAH1, SGK1, RAB25, CTTN, APBA2, RHOBTB3, NPDC1, CPM, EGR1, CLEC11A, RAB11A, LMNA, MFF, TMSB10, OSBPL10, GET1, LUM, WNK1, ARPC2, SSPN, DCN, TMPO, ENAH, CTSF, PRDX4, CD8B, TNIP3, SMCHD1, EEF1G, CTNNAL1, LAMC1, CD151, HSBP1, GATA2, DSP, PRKX, MESD, GMFG, LGALS3BP, LZIC, SGMS2, PLEKHA2, CHST11, CBLB, TGFBI, HDAC9, SMAD1, GPX4, INSR, SEPTIN1, ST6GALNAC6, HIPK2, GULP1, RASGEF1B, TM4SF1, NR4A3, WDR13, PPP1R9A, NHERF2, ZFHX3, SMAP2, JAML, CCDC82, PPP2R5C, FAIM, AOPEP, CD226, ASAP2, NUP98, TNFAIP3, ANKRD12, SBF2, PPP2R2B, CTNND1, CHMP2A, CALD1, CYTH1, DRC8, SPOCK2, ECI1, TMEM71, CYTH2, CD2, ISG20L2, RGS6, ITM2C, SERPING1, NR4A2, RERE, CD69, PDLIM7, CNTLN, IER3, PDE7A, IKZF3, MSRB2, KLRG1, QTMAN, CCN1, TUBA1A, STX18, CHMP5, IGF1, IL7R, ACTN1, SEPTIN6, TNFSF9, TRAPPC2B, CRIP1, AOAH, SLC44A4, CTSK, DNAAF11, FYB1, HCST, KLRC3, SIRT7, TMEM248, AP2S1, KLF10, PTPN7, WIPF1, FAT1, PLXDC2, PDK4, PRXL2A, IFTAP, AKNA, CCSER2, CEMIP2, GALM, APOL1, MRPS18B, NME2, MRPS7, ALOX5AP, STK10, SRGN, MGAT4A, KDM1A, HGD, FAM135A, NFIB, RIN2, CLEC2D, UQCC3, PLPP3, APBB2, CCND2, ROR2, TXN, ISLR, CNPY2, SEPTIN7, AP4S1, GRAMD2B, CAV1, CCDC170, GZMB, QPRT, NICOL1, PARD3B, COL14A1, PHACTR1, RHOC, ABRACL, KANK1, CRIP2, MCOLN2, SLC20A2, PEBP1, GLI4, NKG7, NDUFC2, CCN2, CD3E, STK33, RAB32, FAM114A1, STAT4, CLEC2B, JUP, FCER1G, ITGAL, PIK3IP1, RCN1, GZMM, EMC2, MCL1, MGST3, DUSP14, EVL, DOCK10, KLRD1, MPHOSPH8, NDUFA7, KPNA3, FNBP1, TMEM223, ITGB1, ETS1, GSK3B, TGM2, TLE1, S100A16, MRPL36, IGFBP2, TFPI, LGMN, PLD3, SMIM22, MYBL1, FIBP, DAAM1, RGL1, UQCRC1, WDFY3, DENND2B, ZC3HAV1, SARAF, IMP3, ITK, SESTD1, ZFP36L2, RAC2, RBM39, STAT5B, ARHGAP24, NUCKS1, SH3BP4, TSC22D1, ATP6AP1, CTDSPL, IL32, DYNLL1, B4GALNT3, MTHFD2L, CYSTM1, ITGAE, PALLD, TST, S100A10, CADPS2, ROCK2, COL6A2, AZIN1, IGFBP4, RRAD, TAGAP, ARHGAP15, NDUFS3, ELF1, C3, FNDC3B, SRGAP1, MDK, RNF130, RABGAP1L, ABCB1, PLS3, TRAF3IP3, PTPRM, AKR7A2, ATP5PO, FDFT1, L3MBTL4, CXCR4, RGS5, SLC4A7, NDRG2, MAGI1, RHEX, BORCS5, PLCE1, SPINT2, GRAMD1B, RAB11FIP1, GRN, ZNF22, HSP90B1, OTUD7B, UBE2J2, CTSL, ZNF704, HSPB1, FN1, CKB, ATOX1, PCED1B, PRPF31, TRIO, CKAP4, NLRC3, COPRS, CCNH, PDIA4, PTGER4, LHFPL2, ZCCHC2, KDELR1, TSPAN13, TIPARP, GLIS3, BNIP3, UBE2E2, LRPAP1, RND3, RNF125, TAMALIN, PLPP5, HES1, LAT, SRRM2, CYB5R3, MAP7, RFX2, KDELR2, THEMIS, DNPH1, HSPA2, NIBAN1, COA8, KMT2E, MGST2, TAX1BP3, GBP1, RRAS, ARHGAP29, RDH11, MBNL1, CNN3, PPIL6, YPEL5, ITGA4, SCOC, RUVBL2, GINM1, CDC14A, REL, F11R, RAB27A, CD6, TOMM5, PSMD8, KAT6A, PPIB, GOLM1, MYO1E, ZBTB1, BASP1, MLF2, CBR1, CNOT6L, RBM27, ASRGL1, IFT74, STK4, KLRK1, LGALS3, G0S2, HDLBP, DSTN, TIMP3, MATK, DNAJC10, ETS2, LYST, CLU, TCTN1, PLEKHA5, ST13, COL18A1, HCFC1R1, GATD3, RSF1, DENND5B, MRPS14, PTGDS, PARVB, ID1, ITGB2, INAFM1, CD37, PARP8, DNM3, LRRFIP2, CREM, IFT22, H1-0, CDK17, FBN1, SDK1, SSH2, TRIOBP, BGN, OXNAD1, WFDC2, CRTAM, MTHFD1L, OAZ2, CCT6A, FGFR1, PPP1R2, ULK4, BTG1, S100A4, ZNF451, TPI1, NELFA, KRT18, HIRA, TXNL4A, TGFB1I1, NAP1L4, GIMAP7, CIMIP1, RSPH1, SLC35E3, SOX4, NAA20, FKBP1A, EHF, MAP1B, SERPINB9, GRPEL1, CLMN, SEC11C, SMARCAD1, RBPMS, ACAP1, PFDN6, DAD1, EEPD1, APBB1IP, MBOAT7, SYNPO2, SYTL3, BTBD3, BAG1, LSM14A, RANBP2, AGR2, NCOR2, IGF1R, EVA1B, PTK2, PIP4K2A, ACTR2, CTSH, TSPYL2, NME4, GPRC5A, BATF, SF3B6, SHROOM3, TIGIT, LRRC23, PSD3, SORBS1, RFTN1, CD48, PDE4A, GZMK, PKP2, HERPUD2, CLIC4, BLVRB, RALGAPA1, CD3D, AGO2, P4HTM, RHOH, PSAP, GADD45A, SELENOI, CD96, RASAL2, THSD4, TJP2, PHPT1, GNA12, GLUL, AK2, AAK1, RIT1, PTPMT1, TJP1, OMG, SUN1, ALG13, CTNNA1, COBL, CCDC146, SH3RF3, PSMB1, TBC1D16, SERINC2, TMED7, HERC1, EFEMP2, FCGRT, AHCYL1, CASS4, OPRM1, MLEC, CD52, ANKHD1, COPB2, RNF38, LAMB1, PBX1, CYFIP1, ABHD2, REX1BD, SP140, NR2F6, CREG1, LSM3, PLPP2, KRT8, IFNG, CTSB, SSH1, CHURC1, PHF20, AEBP1, HLA-DPB1, SGCB, TMSB4X, TMEM141, ID4, HOPX, TMC5, UBE2E1, ARHGAP9, NIN, VEGFA, LEPROTL1, NDUFA8, KANK2, SPIN1, PRKCB, HECA, MPHOSPH10, POR, MECOM, RTCA, RGS2, SQSTM1, GIMAP4, PREX2, PPP2CB, NECTIN2, NAF1, ARL3, CST3, NQO1, FGD4, PRELID1, CAMK4, VDAC2, SKAP1, ATP5F1A, ITGB8, GLT8D1, GSN, GZMA, ICOS, SHB, RUVBL1, GNG11, RNASE4, PSMB9, CAVIN3, IL2RB, PCOLCE, MARCHF8, MYOF, LCP1, LEPROT, ATXN1, FHIT, PBX4, PRDX2, NUCLEOLIN, DNAJB1, RAB9A, EHD1, SASH1, SH2D1A, BMPR1B, STK17A, NPC2, MMP2, ETFB, SEC14L1, FBXO33, COMMD1, ZFYVE28, BUD31, RAB3IP, MRPL16, RBFOX2, FANK1, GABARAP, PPFIBP1, SPARC, PTPRG, RAB31, CYTIP, DUSP2, LYRM2, PHIP, BAIAP2L1, PPIC, SOX5, STK17B, SOX6, SEC61A1, PVRIG, TALDO1, TGFBR2, THSD7A, FARP1, RGS1, SAT1, REPIN1, MYG1, KIAA1217, ARPC5L, CRYBG1, ZC2HC1A, SAMSN1, ZXDC, SDCCAG8, EPCAM, ECHS1, STAG2, EMP1, BACH2, PHB2, TMED2, NR3C1, CASK, SIPA1L2, ADAM19, GSTP1, SLC10A7, VIM, IL2RG, TANK, OAF, DNAH14, TEX9, HAGH, KLF4, IFITM3, FBLN1, PAWR, CFAP276, SMC4, JARID2, TMTC1, TANC1, SERPINH1, IGFBP7, USP8, C11orf58, PDLIM5, PDE4B, GLS, GNAI1, FLYWCH2, PKD2, TUBA4A, CRTAP, TSPAN6, KHDRBS3, ITGA1, LIME1, NIPBL, ITPKC, MEIS1, HNRNPAB, CD24, CDKN1C, WWTR1, CCL4, CFAP298, CD7, CPNE8, RASGRP1, MCUB, PLCXD2, FNBP1L, TCF4, RAB8B, XBP1, TBX21, ZNF706, EFNB2, KMT5A, LRMDA, CASP8, SLPI, MACROD2, PRKCH, COA3, ATP6V0C, SERPINB6, CITED4, SIK3, MSRB3, AFDN, UQCRB, OSBPL1A, ST14, MSH6, ARAP2, MPP7, BICDL1, SPSB1, EGLN3, INSYN2B, ICAM3, SPCS2, MAFB, OCLN, S100A6, EPS8, VPS37B, NHSL3, SRD5A3, CD302, SOD3, UBE2V2, RASAL3, NABP1, CELF2, ITSN1, GALNT3, CCL3L3, CD3G, AP1S2, CDC42SE2, ATP5MK, BAZ2B, COMT, TRIM2, RHOU, BNIP3L, LXN, TSPAN4, CFAP90, DIAPH1, PDIA6, KIF13A, AHI1, ERGIC3, NFIC, PSMA2, GNG2, NDUFA6, XCL2, ARHGDIB, RAPGEF6, PSMD4, RLF, NELL2, XCL1, ZNF516, FRA10AC1, FYN, XRN1, NAALADL2, CAPS, ARL4C, CEBPD, OPHN1, CDH1, NDC80, TMEM258, CIRBP, CALR, MRPS9, HNRNPLL, YAP1, NFIA, NCOA4, SCARB2, NAA60, NFE2L1, STMP1, RAMP2, CLK3, MMP11, PDLIM4, PPIG, TOM1L2, ANXA5, ADH5, UBTF, CLDN4, PSMB5, SOD2, H3-3B, GRK3, CAPZA1, RARRES2, PTPN22, LAMTOR4, SMIM14, TSPAN3, RAB4A, SLC40A1, C1orf54, GRINA, MYL12A, LTBP1, ARPC1A, ATP6V0B, APP, PSMA4, BRI3, CALCRL, SH3BGRL3, TARP, NUPR1, KANSL1, GNG10, TNFRSF10D, TIMP2, SNAP29, PDE3B, EBF1, HOMER2, PPP1R16B, TPM2, APPL2, ESR1, RRP1B, SLA, SNX13, PRKCQ, DUSP4, AKAP13, VCL, HNMT, SLC38A1, GAS6, ANXA4, TNFRSF12A, EIF3E, UBR2, RAMP1, FAM229B, LDB2, FRY, MARCKS, LIMCH1, RASA2, CLTA, JMJD6, SPATS2, HELZ, TIMP1, SPARCL1, B2M, TMEM256, CBY1, RASD1, ABHD17A, ADAMTS9, WWC2, APOE, POLR2E, VDAC1, IGFBP5, MPZL3, PSMD11
